Paper: PMC5663877
Gene lists read by software from the paper's tables and supplementary files (Rummagene). Names were converted to human gene symbols, whatever the organism studied; row order is not kept.

Column: zbc17760.nxml--Gene_name; zbc17760.nxml--Gene_name_human
Caption: it. The complete list of morpholinos used in the zebrafish screen is available in **Table 2**  List of morpholino sequences of candidate genes used in zebrafish screenCLEC14ARYKTMEM43TMEM59IL7RSDPRTINAGL1
Genes (7): IL7R TMEM59 TMEM43 RYK CAVIN2 CLEC14A TINAGL1
